Gene lists read by software from the paper's tables and supplementary files (Rummagene). Names were converted to human gene symbols, whatever the organism studied; row order is not kept.

Genes (2438): ARHGEF9, MMP3, CCDC88B, NDRG1, ADAM21, GBP6, BTBD8, SELENBP1, PLEKHO1, PALM2AKAP2, ZNF19, FAM3D, IRF2BP2, RECQL4, ARHGEF2, JADE1, DHCR7, GPC5, OLFML3, PTPN4, ALDH3B1, TMEM100, CNTRL, CENPW, RASL11B, RELT, LIPT2, CGN, ATG101, SACS, VSNL1, AKR1D1, KIAA1614, TSPAN10, CCDC40, SGSM3, KLHL32, DCDC2, KIFC3, KAT2B, OPLAH, LAMB3, LUZP2, FSBP, ABCC3, DNM1, CIART, H2AC11, PAQR6, RAMACL, H3C6, TMEM139, DNAH3, SYNM, TACC3, ARRDC2, PCDHGB6, FIBCD1, ZNF841, TSC22D3, TTLL3, TMEM45B, C3orf18, FFAR2, TNFRSF10A, ATP8B4, CSGALNACT1, PDXP, NAP1L3, CENPF, OTUD1, IL20RB, PLK3, TNFRSF25, RGS17, THEMIS2, EXO1, ADM, ZNF736, GDA, EEF1AKMT4, C9orf72, MAFB, GATA2, CACNA2D3, COL5A2, SPSB4, ZNF563, SYCP3, PABIR3, PSAT1, SULT1A3, OVOL1, ANP32E, LRRC49, ARHGAP25, N4BP3, PTTG1, STAR, WNT3A, SQLE, SOD3, PCDH10, GCHFR, HELLS, PTPRJ, CNPY4, ABHD16B, SP110, PIMREG, SKP2, ITGA5, ARHGEF26, PHF7, FRY, LSS, TFF3, TRIM35, SHC4, CYP2C8, APCDD1L, NPM2, NAV3, IL31RA, KRT78, NECTIN1, PPP1R15A, ARL11, EFCAB13, KIF24, CACHD1, EBP, FANCA, LRRC45, PILRB, HDAC9, ZNF438, JMY, ITGB3, SHROOM3, SPC24, STC2, SLC24A4, H3C10, PMEPA1, ARHGAP28, P2RX6, VANGL2, SPRR2E, E2F8, EFNA3, PTGER4, REV3L, ZNF385B, BDH2, ATAD3B, PDLIM2, RIN1, NPTXR, MYCL, RPS6KA2, ISL2, MFHAS1, IQSEC2, DNAJA1, SPON2, MT2A, DEPP1, CXCL17, FGF5, EDN2, PBDC1, LZTS1, CSF3, NFATC4, SATL1, GLUL, HACD4, ERMAP, ADGRB2, NHLH2, PTN, METTL27, S100A3, ST6GALNAC3, KAT14, DNMT1, KIF3C, RPS6KA5, AP5B1, SLC35E4, GDF6, REC8, AMOT, SLC25A48, HAUS7, PLEKHA7, MCC, MBP, SNRNP25, RIPOR2, KIF16B, CFAP418, GMNC, ELAC1, KDM6A, MAP7D2, RBL1, DNASE1L3, CDH4, CDHR4, SLC2A5, CDK5R1, KLRG2, ITGA4, PDE4B, SYT16, CAT, TGM1, CTSV, TTLL11, PANK1, CLDN4, PLIN2, OAF, NIPAL3, DLX4, DIAPH3, BHLHE40, ST8SIA1, CCL20, TTC23, PRR11, RELN, GALNT15, EFHC2, HTR1D, UTP20, FOSL1, PPM1D, LHFPL2, CKAP2L, TLR5, H2BC11, CEACAM5, CES3, FRMPD1, BIRC5, ETS1, SPRY4, SPAG5, TMEM255A, CIT, PRXL2A, FOS, KRT7, CAPS2, C5orf34, NFE2L3, HSPA1B, ATOSA, ANO8, GSE1, ABHD14A, RMI2, ATP23, CDA, FANCI, MAL2, TMEM51, PCDH18, MNT, TTK, GIMAP2, CDHR1, DYNC1I1, LMNB1, TSPAN18, HOXB13, MCMDC2, TMEM217, CLDN7, BARD1, ZNF674, C10orf67, PABPC1L, SERPINB13, BCAR3, MATN2, SC5D, STARD4, SMC4, CCHCR1, OSCAR, ETFBKMT, OSMR, PTPN6, ZNF600, GINS1, KLHDC7B, AGBL2, SERPINB3, OR7C1, FRMD4A, PLXNC1, VEGFA, RUNX1T1, LAYN, LYAR, CMKLR2, CITED4, CBS, ZFP14, BEND7, SCN4B, APH1B, HJURP, SNTB1, TUBB6, AKR1C2, HEY1, POLA2, RBM20, RTL9, FGFR2, CYRIA, MPP2, FANCD2, PIK3R1, MPP1, CEP55, RAB3A, YPEL4, FIRRM, FBN1, GRTP1, PPP1R3B, ERCC6L, CERS6, PKMYT1, SNRPA, RAB9B, PICALM, DAPK1, CWH43, FHL3, VNN1, IRS1, FMO5, RAB33A, PXT1, DLGAP5, SIM2, TCEANC2, ZNF488, TPRG1, CCDC69, DLGAP1, NIBAN1, MOCOS, MT1F, EVPLL, IFIT5, KRT75, SPRR2B, TMCC3, CSF1R, GPR15LG, TK1, CRLS1, NUDT6, PUS1, ARMH4, GJB6, GABARAPL1, IFNGR2, PER1, NID1, OPCML, SLC20A1, NLRC4, RUMY4, ICAM1, FAM161A, HSPA8, MOXD1, TRAM1L1, SERPINB9, PTPRE, DDAH1, ADGRG2, SLC2A12, CLMP, ST3GAL1, GBA1, DDX21, NCAPH, XRCC2, CAVIN3, PPARGC1A, LXN, LYRM9, HSFX1, GEN1, IRAK2, PITPNM2, KIF20B, RHOB, GABRA2, NR4A1, ADAM8, CLDN23, TMEM158, TMCC2, RUMY1, SMCO2, SPNS1, AFG2B, PDGFD, GPX8, IRAG2, KCNAB1, SHISA2, STAMBPL1, HDAC4, SLC43A1, ELOVL6, LGALSL, DHTKD1, GASK1B, S100P, OSGIN1, VGLL3, CKAP2, CAPN6, RHBDL2, GALNT3, ALDH1B1, KRCC1, AKNAD1, TMEM140, C17orf67, DNAJC12, ANKRD37, HOXC13, H4C5, GMPR, RRS1, TIAM1, FOXD4, TRIB3, DDIAS, ZKSCAN1, MTHFD1L, AGMO, RNF24, PYHIN1, OTOP3, HAP1, SCN2A, ARRDC4, GJB4, PCDH15, CXXC4, RAD51AP2, ZNF425, FOXF2, CPED1, PTGFR, STX19, KIF2C, RBBP8, TREM2, LMO7, FAM117A, NPAS3, IPMK, TRIM47, PTPN12, CDK18, CPNE5, MKRN2OS, CDH7, ACTA1, EGR1, TMPRSS11E, MARCHF8, HBEGF, FANCE, TMEM229B, RNF128, BTC, ZFP37, LPIN1, KCNE4, RNF222, BCL2L1, CRCT1, SYNC, MMAB, ATP6V0E2, PPP1R1B, ZNF483, PLA2G7, ZC4H2, ZNF594, VWF, BAG3, JDP2, ZNF69, AMTN, MKKS, YPEL2, GULP1, MVD, HS3ST1, CDC20, CASTOR2, PLEKHM3, PCDH7, CEP68, SLC23A3, FBXO27, DUSP8, CCDC3, IL1B, UBALD1, NABP1, HROB, FLRT3, PCSK5, PHACTR3, TIMELESS, PRR5, TCIM, GJB2, TUFT1, IL36A, MNS1, FAM13C, PRTFDC1, PAK6, ZBTB7C, KCNAB3, CCSAP, CIITA, CD274, PLK1, USP51, FILIP1L, GPRIN2, SLC40A1, MYLK4, HSD11B1, SPRY1, C1QTNF2, TRIM16, NPIPA1, PGGHG, HMGA2, ANGPTL4, RUMY2, ZNF491, SLC28A3, TFAP2A, RND3, ANGPT1, ZNF331, PCP4L1, CDCA8, GALNT12, RHOU, RGS3, DGKI, PNPO, CDK5, DEPDC1, RGPD6, PAG1, TYMS, USP2, SH3RF3, KRT81, MCM7, CDK5RAP3, SMIM14, RSPH1, GNB1L, GBP5, AKAP17A, ALDOC, IL6, CDKN3, EFNB3, CYBRD1, TCF4, CDKN1C, TESK1, H2AC15, DZIP1, NSF, POLR1G, AGAP2, EPOR, IDUA, PTK2B, GMNN, DNAH11, GABRB3, GALM, CENPK, DMRTA1, ETV5, SSBP2, TRIB1, RHPN2, ING2, CAMK4, SPRED3, CHN1, TRIML2, FZD7, RGL1, CDK1, C1orf226, BTN2A2, USH1G, CHST9, FBXO5, ARRDC3, DDIT3, PTGS2, FZD8, GPX2, ACTRT3, ETV4, INSIG1, CREB5, CCDC180, SQOR, DUSP19, ZC3HAV1L, KBTBD3, HIF3A, BUB1, E2F1, FGF13, SHMT1, ENPP5, DMBT1, PLXNA2, NKD1, IL24, ZNF726, CENPS, STOX2, DYNC2H1, PANK4, WNT9A, RASSF3, NAB2, HSPA5, F2RL1, ANK2, NMRK1, SLX4IP, CHAC1, IRF6, PDK3, KCTD15, AGO2, NRP2, PGLYRP3, KATNAL1, FAM117B, EPHA7, H4C8, PACC1, KRTCAP2, TP53INP1, ADD3, WNT10A, TRIM65, SYTL4, SMOX, LRP11, CNTNAP1, NCAPG, SRF, TMEM240, BMF, TMEM114, RRP12, FAM184A, MAST4, AASS, CAPRIN2, ABLIM2, EMP2, GJA5, PHKG1, GREB1, CLDN8, EVI2B, HELZ2, SAMD13, SPMIP6, PLEKHH3, C17orf113, RPS25, DSG1, RIBC1, CENPM, SPRED1, ABAT, ACTL10, PI3, CD86, FGD4, FERMT3, HHIPL1, HIVEP1, CLEC7A, REEP1, ZNF763, MAFK, MGLL, NDRG4, HMGB2, SMAD6, MRPS17, SLC47A2, CDCA3, FDFT1, NOCT, H2AC19, MARS1, DRC11, CLEC18B, CBR1, SLC8B1, TM6SF1, BCL11A, IL19, GPR19, BBS1, SESN1, DDR1, NTN4, ACAT2, PAPPA2, KCNJ14, SH2D3C, CILK1, PLEKHF2, OVOL2, EDIL3, LRRC8A, NUDT4B, GRAMD2A, NFE2, FKBP14, KRT86, LPAR5, TLR3, EZH2, PLSCR4, BEST4, ANXA6, REL, FADS1, ADAMTS3, EPB41L5, MCTP1, MSX1, CEACAM1, ARL4D, LUZP1, RAB7B, G0S2, UNC80, KLHDC9, KPRP, IZUMO1, MLKL, CEP126, KCNQ5, HADH, DDR2, CCNL2, TMEM37, RADX, ASPA, SOWAHB, HS3ST2, NGB, PBK, TENT5C, KHDRBS3, CBARP, ZMYND15, PRSS53, KRT34, PODNL1, MEIS3, ATAD5, RASD1, IMPG2, IL18BP, SMIM10, MARCHF1, CASP10, TRAF5, RAB11FIP4, RMI1, LIPH, NFASC, PLAAT2, PRIM1, STX1A, KCNQ3, STBD1, TSKU, CDKL5, NBPF1, RTKN2, NREP, ECT2, ICOSLG, TMEM41A, RIMBP3, RAPGEFL1, STK38L, GCNT3, DISP2, ZNF556, CCDC28B, LSM14A, AMH, ZHX3, FAM167A, PDK2, KRT15, BBC3, SELENOP, ADAM22, TYMP, RNF122, SACK1D, PIF1, PTRH2, EPN3, AQP3, TLL1, TIGD3, GRAMD1C, PANX1, NUDT18, DUSP1, PRMT8, IP6K3, ISL1, TIMP2, PLK4, SHCBP1, NEK2, TMEM135, ZNF843, TREX2, LY6D, MFAP5, ZEB1, ANO7, SLC20A2, RNF207, LINGO2, MYRF, BAALC, RASA2, TMEM79, ENTPD3, TMED5, DHFR, BTBD19, GADD45B, ELK3, NTNG1, H2AC8, IGFBP5, IHO1, PCSK9, MARVELD2, GPRC5A, SLC6A9, C1orf21, CRNN, ALDH7A1, CYP2U1, CRYBG1, PRKACB, KIF15, CXCL2, PDCD4, C4orf33, NDUFA13, ZNF793, C11orf24, FOXN2, WNK4, DLEU7, STX11, EIF4A1, MAFG, TLE6, MGAT5B, WNT5A, DENND2B, ZSWIM4, GLS, FER1L6, OLFML2A, SCYL3, OBSL1, MITF, IL36RN, MUS81, ASXL3, SMC2, HAS3, NAT2, DOCK10, ALDH1A3, TRMT2B, WDR97, LIFR, LRRIQ3, BEGAIN, MYB, SLC7A8, NFKBID, CPAMD8, REEP2, RFLNB, CASQ2, IL13RA2, INPP4B, TP73, IKZF2, ZNF724, SPRR2D, CDC7, SH2D4A, EID2B, CYP4B1, CDC45, TPX2, PLA2G4F, RNF144B, FA2H, PLAUR, PIK3R3, SLC35A5, ETV6, ATP2B4, DNAH6, DEPDC7, RIGI, GABPB1, BMP6, IGFL2, C1orf56, CDKN2C, CGAS, SLC25A42, FOXL2, FHOD1, IFFO2, GARS1, ALDH1L2, CYP26B1, MX2, PDE7B, TLR2, KIF22, TSPAN7, XBP1, CLDN16, KIF21B, HPCAL1, EGFL6, POGLUT3, MAP2K6, LRP3, BRCA1, DPF3, ABCA1, ARL14, SNPH, IER5, HIC1, TFEB, CA14, SERPINB1, ADH7, SLC46A3, MRPL38, GHR, DLX5, RAB43, GGH, ACSM1, CYP4F3, RTL5, DDX47, ITPR2, RPA3, MKI67, ABHD5, ICAM5, CACNB2, SGK1, OAS1, MYOT, TRIP13, KCNK5, USP36, ADM2, CROCC, SULT1A1, FBXW7, ARFGEF3, ACSL3, OLAH, RNF152, FOXD1, ADAMTS14, POLA1, PKNOX2, LMO1, LGALS9C, AMDHD1, CABYR, ATP2C2, SYNE2, MCM2, TICRR, FNDC11, LGI2, PSG4, FUT6, KCNJ5, CCDC86, CDH11, LYN, DEPDC1B, FLI1, ANXA13, SERPINB2, NTSR1, FAM151A, DUSP5, MOB3B, TSLP, CBR3, TNFAIP2, RAI14, NRP1, ZNF396, GPRIN3, EML5, TTBK2, PLEKHG1, B4GALNT2, KLF16, SEMA3A, SAMD12, DHRS2, KRT80, SLC45A4, EFCAB11, DNM3, CDR2, MAP3K1, FAM111B, TP53BP2, CENPA, LRFN1, TIPE1, ILDR2, CCDC154, LIMS2, KREMEN2, PLAC1, TMEM238, ATOH8, ACACB, S100A2, EDN1, KRT2, TNS2, ZNF440, KIF14, ZMYM3, C5, MTFR2, CBFA2T3, PDE6A, NAV1, TGIF2, RAB26, MESP2, TROAP, ZNF367, JMJD6, IL12A, SULT1E1, FMO4, TBC1D3K, MAF, SESN3, ANO9, NAT14, TLR6, CLDN15, SLC9A7, TMT1A, LDAH, GJC2, RBM43, HMOX1, TBC1D8, TPM2, TJP2, HFE, NEFL, MYBL2, CUTA, DUOX2, FBXO43, C21orf91, ZDHHC18, SIRT4, SGO1, SCARA5, LY6E, BLM, SPATA2L, TXLNB, PSRC1, CROT, KIF17, ETAA1, NCCRP1, PAQR5, SDR16C5, RHOH, PAMR1, CLCF1, SYNJ2, ARAP1, PHTF2, ASS1, TMEM63C, SALL2, GIPC2, ACKR3, FBXL18, TNFRSF9, KRT14, HSD17B7, FOXA1, NLRC3, ZNF630, MEGF6, BCL2A1, EHD1, CLDN17, SEMA3F, RAD54L, RFX2, IRX5, SPRR2G, NR3C2, EHF, CTU1, RASGEF1B, PLB1, FRMD5, PTPRD, NET1, FBXO32, TMEM52, PGPEP1, LHX6, VGLL1, NEIL3, GLIS3, H2BC18, H3C12, PCK2, MRAP2, SHROOM4, RASIP1, HNRNPL, SLC10A6, MINDY1, KLHL13, MAMDC4, HOXC6, PGBD5, SULT1A2, H2BC21, HSD17B2, PCDH1, ROBO3, SLC7A7, DLK2, FAM168A, ZNF780B, BCL6, ADAMTS9, MAN2C1, GAL3ST4, C14orf39, HCAR3, BACH2, DAPL1, MT-ND6, TNS1, NKX2-1, PRDM1, ANKRD35, TACSTD2, FETUB, COL10A1, ZNF467, CCDC136, LGI4, CXCL14, METRNL, VWA3B, PLCE1, NRGN, IRAK1BP1, RUMY3, UPP1, APOL3, ENTPD2, ZNF429, F3, LAT, PDLIM5, FOXN1, SLC26A9, PGF, DOP1A, SCNN1G, CPLANE2, BHLHA15, MYLIP, NTRK2, GINS2, TCF7L1, PAPLN, DSCAM, NLGN4X, GSTA4, AURKA, ST18, SMPDL3A, GRAMD2B, SGO2, PLPP4, PTPRK, TSPAN5, ZNF608, TESK2, LAMP3, CPNE2, DMGDH, SNCA, ST3GAL4, SOSTDC1, VMP1, SLC13A3, EDAR, ZNF671, CD276, MAB21L4, CAMKK1, CDCA5, HLA-DQB1, IYD, NRG4, MYO15B, CXCL11, PLA2G4C, KANK1, NAPEPLD, ASPM, C1orf74, PPARG, CXCL3, SRPRA, ANKRD65, ZNF233, CD248, IQGAP3, CTAGE4, MECOM, STIL, NFYA, TP63, MSGN1, SPARC, INCENP, FAM227A, FAT2, KLHL5, FANCB, CHRM3, MCAM, NYNRIN, PBX1, NATD1, KLHL17, ETFB, IL2RB, CDC25C, ABHD10, C4orf54, MOAP1, EVI5L, GLI1, SVEP1, GRB7, CDT1, DHCR24, EAF2, RGS20, DHRS9, SKIDA1, HMGB3, DPY19L2, CENPI, TDRD9, PIK3C2B, PLEKHG2, KLRC2, PAK5, SLC16A12, KITLG, VCL, TFPI2, DSCC1, EPHA5, GOLGA8A, TRO, SLC8A1, EIF4EBP1, FERMT2, TMEM144, ACVR1C, C10orf143, VSIG10, VKORC1, PDCD1LG2, HS6ST1, KIF18B, ZSCAN31, CYP2S1, ADAMTS6, BUB1B, PARPBP, CCN1, KLF6, ZNF157, SLC12A7, ALAD, DENND2C, GTSE1, CDR2L, UAP1, DUSP4, KCNJ1, SLITRK1, GRB10, CYYR1, PDCD6, ATF7IP, TRANK1, PHF21A, FOXP4, VCAN, DBNDD2, CYP3A4, SLC27A2, SLA, ZNF90, EPS8L1, TOP2A, STMN1, KIF4A, DPF1, NPL, VARS1, MDM2, PRAG1, ESCO2, ASF1B, ZCCHC24, ODAD2, ESPL1, TLNRD1, CCN5, SLC25A33, ARL15, MAP10, ISM1, RORA, LIF, NCOR2, CRYAB, SMO, ZGRF1, ABI3BP, FAM3C, SOX30, CD74, MAD2L1, SLC46A1, ZNF681, SPEN, MED12L, OXCT1, SAA2, CCDC8, MVK, INPP5E, TMPRSS11B, FADS2, WNK2, EPGN, KLRD1, PAIP2B, SAMD4A, MYADM, SIAH2, SACK1E, FGF2, DAPP1, FCMR, MID2, PLEKHA8, DENND3, PKP2, GPAT3, FGD3, SLC22A5, PYCR1, LDHD, ERICH2, FAM110C, WNT4, TRIM36, MTHFR, CDON, TNFRSF19, ASNS, EIF5A2, SDCBP2, JAG2, NR2C2AP, CEMIP2, SEMA6B, FDPS, MIDN, RGS14, PPP1R3G, GNMT, CFAP74, CCDC7, MAT2A, HSPH1, EDARADD, LRRC37A2, IZUMO4, CCDC106, TOR4A, PIK3IP1, RRM2, MASTL, MAGI3, ATF7IP2, CCNE2, CCNA2, UGT2B17, VILL, H2BC9, PHYHIP, DCUN1D3, CKB, APLN, TMEM47, MALL, CCDC121, TEDC2, B4GALT5, MYBL1, ACOXL, THAP10, CA3, RASEF, INAFM1, MAP3K9, COL22A1, CLDN1, CBLB, TCP11L1, EXT1, IL4R, ARSI, ATP13A4, KRT6B, CCSER1, ALDH3A1, BCL2, STON2, CTXN1, CPNE7, TGFB2, OSBP2, C11orf71, HSF4, VASH1, ELAPOR1, CYP1B1, GPT, FABP4, C18orf54, SMOC1, MFSD12, CPEB3, MMP13, AGAP6, ANOS1, STOML1, IL1RN, CSRNP3, ARG2, WDR62, ZNRF2, OIP5, ARHGAP33, GFPT1, GCSAM, TIMP4, B3GNT7, GCH1, MICAL2, KCNC4, CTPS1, IL36G, MPP3, ALKBH6, SERPINB4, CDKL2, DBI, BARX2, IQSEC1, PPM1E, UCP2, ZNF554, EDNRA, FAM124A, ZNF385D, KLF8, KLF9, EPB41L4A, CBLN3, BEND3, MREG, DBT, RRM1, FAM47E, NPNT, NECTIN2, JPH2, ATAD3C, ENDOU, PLCD4, MCFD2, FZD2, EPB41L4B, GPC3, NCKAP5L, FAM107B, RNF223, CMTM7, TNIP3, LIAT1, SH3KBP1, NT5E, RDH16, GAS2L3, ANKUB1, H3-7, BCL3, VIT, SOCS1, RHCG, FAM120C, PSTPIP1, TMEM204, HK2, GJB3, CD14, ORC1, OR7A5, HMGCR, CDKL3, ECHDC3, RET, FLRT2, ITGB6, BICDL2, GGT6, TCEAL3, ASB9, ARID3B, ARHGAP6, CNFN, RIBC2, FGF1, FOXO1, TRPS1, CR1, ACSL6, POLH, URB2, SRXN1, SPTBN4, VPS11, MAL, PLEKHN1, CYP39A1, ZG16, C11orf87, CPA4, ZNF732, FLNB, ZNF76, GUCY1A1, PDZD7, RIPOR3, AOC3, MCM6, FIGN, VAV3, RUNX2, C2orf15, H2BC5, BAG2, GAS1, ASPRV1, STK33, SOX12, CHD5, SAA1, DRP2, PPP2R5B, C5AR2, ANXA10, DOCK8, LCP1, PSIP1, CA9, PI4K2B, FAM156B, INKA2, FAABTP, CDC6, TNFRSF10D, LIPK, RIPK4, CXCL16, PNMA8A, FOXM1, CCNB2, BMP7, EPHA4, FAM111A, STEAP4, GBP1, MYO1E, KIAA0040, CXCL8, PID1, ABHD4, WTIP, PNO1, ZNF552, ANKRD2, ENC1, LAMB4, TRIM6, PDE7A, AIF1L, TUBA1A, NAP1L2, GRPEL1, TMEM50B, ADGRF4, ZNF469, KNTC1, SLC29A4, AXIN2, UPK3B, BBOX1, SELPLG, CENPP, SOX9, WIPF1, PCYOX1L, BCL11B, GINS4, OGDHL, PRR16, KRABD2, GNG5, SSX2IP, ERRFI1, CENPE, QSOX1, BAHCC1, SEMA6A, CLU, FYB1, GBA2, IL17RE, MYBBP1A, CDNF, ZEB2, CLMN, VIP, KIFC2, TIMP1, CPVL, FOXC1, CCNJ, CD4, CCR3, ARL4A, GLP2R, TPM4, DCP1B, CIDEB, NR4A3, SUFU, KNL1, TEC, BRCA2, GOLGA8B, RAP2B, CSRP1, FAT3, TONSL, DZIP3, MFNG, ZNF707, SRFBP1, MEIOSIN, CCDC80, ZNF143, AKT3, CAPN5, DTL, ENPP1, NICOL1, NR4A2, TBX1, ABCB9, GFPT2, ORAI3, BEX2, RAB3IL1, AURKB, TRAIP, CALML6, SLC4A4, ZWINT, FZD4, NRG1, EYA1, NPAS2, TXNRD1, MARCHF9, ST3GAL5, RIMS4, SEMA6D, CARF, B4GALNT3, C1orf198, MTRR, ZNF692, REXO5, FSIP1, UAP1L1, GPR137C, EDDM13, TCEAL1, CXCL10, CSNK1E, GRHL3, NFATC2, MYO3B, ZNF23, SPHK1, RETREG1, INHBB, INHBA, MDFI, IFI44L, SSUH2, HEXIM2, B3GNT3, ZNF30, CLGN, SCD, BTN3A2, NT5DC3, FANCM, IL6R, RTN4RL1, SKA3, FBXL7, SPRR2A, TMEM200A, CLEC18C, CYP1A1, PXMP4, ZNF281, SEMA7A, HSPA6, SOX2, TTC9, KCNG1, ARMCX1, MAN1A1, MCM5, PCNA, TGM2, CEMIP, C8orf48, SIK3, PSG5, ARHGEF35, ERFE, DSC1, EGLN1, SIDT1, SMAD9, NAA80, RBM12, SLC25A25, MRGPRF, DNA2, PCDH9, CFHR3, UBE2T, MAP3K8, ZNF214, KRT18, OCLN, CNTLN, ZNF215, CALHM2, SH2B2, HOGA1, MLIP, PPM1J, BBS4, MEP1A, KLK6, TTLL7, TBC1D19, CTAGE8, SPTBN5, KLK13, POLE2, GLRX, SLC52A1, LRRK2, TAGLN, NOP2, PAQR7, APOBEC3A, PHLDB2, KIT, ARSL, ZFP36L2, ACP7, CEACAM6, H4C15, CSKMT, ADAM19, ZNF655, CDC42BPG, KRT1, XPC, NLRP1, TICAM1, ITGB3BP, RAB30, ORC6, CD36, SLC34A1, SPRY3, LGALS7B, POU2AF1, FOXP2, COL3A1, S1PR4, MACROD1, ARHGAP4, ATP8B3, DEPDC4, PTP4A1, SEMA5A, NIPAL1, C11orf91, SLC34A2, ELAVL2, RACGAP1, WDR76, C2orf66, DUOXA2, GEMIN4, ARHGAP40, LRRCC1, YJEFN3, DDX11, RAD51, TMEM107, MXD4, PRDM8, ZNF730, SNX10, SLC2A3, NKX2-5, UBE2C, FHL1, RBBP8NL, NFKBIZ, PDE1A, GRIA3, SYNE3, ZBTB16, DNAJA4, FAM171B, CNTNAP2, RNF149, CTNNAL1, METTL1, PLXNA3, CH25H, TLR4, SCN3B, MMS22L, NRCAM, SSBP3, MCM10, HMMR, BDKRB1, CDCA7, CDH10, IRF1, TMEM156, LIME1, SH3TC1, HYLS1, ANTXR2, NEURL1, CCP110, SHB, GEMIN5, HLF, KIF20A, IDI1, MELK, S100A4, SCARA3, AKR1C1, HOXB9, H2BC8, COX16, TGM4, MAP3K12, HSH2D, SBSN, RIDA, PARN, DUSP9, GSAP, CEP120, DHRS13, SPSB2, CDK19, WWTR1, FGFR3, SLFN11, ARHGAP26, HMGCS1, GADD45G, TNFAIP3, MLLT11, LYPD6, STIM2, KIF11, CADM2, DAPK3, IVD, EFS, POFUT4, APOA1, PRR15, IL33, NPDC1, CILP2, TINF2, ZNF658, PRPF31, LCA5, VSIG1, HMGN5, KLHL3, NPR3, FCRLA, PDK1, HMGN3, TF, LRFN2, SCN2B, CADM1, CBLC, GATA3, KCNB1, KIAA0513, DHPS, BTN3A3, H2AC6, PPFIA4, CPT2, PLAU, SPOCD1, WSCD2, GDF11, CHST15, SFXN5, POC1A, MALT1, TPCN1, DAGLA, COXFA4L2, DNAJB9, ANK1, NSD2, PALLD, CD7, CENPH, ITGA2, CDC25A, CISH, FAXDC2, SPTLC3, SLC38A4, ESR1, TNNT2, H2BC7, EEPD1, MOCS1, SYN3, AOC1, KLK7, PUS7, REEP6, HOXA10, SLC6A14, EGR3, HILPDA, RFC3, DOCK3, ZNF296, NRARP, ENO2, SEPSECS, NME2, KRT19, IGFBPL1, PLCXD2, ID4, NPIPA5, SPDEF, ASB5, KLRC1, NCAPG2, AKAP12, C15orf62, DLG3, ECM1, SPC25, MYZAP, EPHA2, ERICH5, PIEZO1, TERT, CHSY3, CCIN, CARD9, GABRE, SP6, TNFSF11, PRRG4, RSKR, PROC, S1PR3, ZNF462, CSPG4, BRINP1, PDIA5, OSBPL7, ATP6V1C2, RNF43, ERBB4, LBH, FRG1, LRRTM2, RASSF6, OSCP1, SEMA3E, GLB1L3, FSTL4, POLR2M, SESN2, DMC1, RGMA, DLG5, ITGA1, SNCG, HVCN1, SMARCA1, CEP97, KLHL38, PPP2R2B, SMIM10L1, HSD17B6, PRR15L, NKX2-8, BCAT1, ADAMTS1, NAMPT, KLK14, UBASH3B, LFNG, DHX34, CEBPA, AQP10, SUOX, GPR146, CDCA2, FMNL1, NWD1, EMP1, SULF1, CYP2W1, SHROOM1, DNAH1, ABHD11, SPMIP4, S1PR5, ZNF362, POTEE, KCND1, PRIMPOL, ZNF385A, TGFA, ZBTB46, EPPK1, CYFIP2, MXRA5, GDPD1, SLC22A4, BTG2, CCNB1, H4C3, LRAT, PLEKHG3, PRDM11, EME1, TMEM14A, ZNF750, B4GALT4, GRM4, LSP1, LGR4, PLK2, SLITRK5, MMP2, GADD45A, PCSK1, EHHADH, CCN2, NOXO1, WDHD1, VWDE, SLC7A2, MCM4, PDK4, HTR1B, ARHGAP20, HR, EPHB3, CENPO, ACER2, DIO2, FST, ZGPAT, PSAPL1, TRERF1, ILDR1, EIF1, REP15, PLAC8, PCLAF, GRHL1, TRIM55, BRICD5, PRUNE2, ARHGEF5, CLSPN, CTNNA3, C21orf58, TCF19, SPRED2, C3orf52, PHLPP2, CCNA1, MAMLD1, CEP170, TRAF3IP3, EGLN3, NUF2, FGD2, RRBP1, KCTD16, HCAR2, C1orf116, IDH1, MKX, CFAP119, RRP1, FUT3, DOK7, KLHL4, STRADA, PLA2G4E, PNPLA3, TMPRSS4, RCBTB2, NDC80, SAMHD1, ELOVL3, NKPD1, SOX6, EREG, GPR157, CFLAR, PRNP, ZNF774, CALCRL, SSH2, MARF1, ZNF540, SHOC1, PROX1, IGFBP2, ANLN, CARD10, CDC42EP1, DOCK6, CHST4, TFCP2L1, PPP1R9A, SLCO4A1, GPSM2, ONECUT3, SLIT2, TAS2R5, PPP2R2A, KLHDC8B, PDE4D, BCO2, EPHA3, MDH1B, DBP, PHGDH, CTIF, MYO10, ACADL, CCDC190, H2BC6, MSMO1, CEACAM7, CERKL, CHADL, ANO2, NPTX1, OSR1, ZNF618, KIF18A, DUSP6, CHEK1, PDF, PDE9A, CHI3L1, DNAJB1, ABCG2, NIBAN2, SLC5A1, ARL6IP5, TMPRSS11D, ALDH1A1, RAD54B, HOXD4, IL33R, HAUS8, ZBTB10, PLCL2, PDGFB, ETV7, SLC9A2, THBS1, KLK10, B4GAT1, PAX8, PCYT1B, RARG, CAPN14, DNAJC18, SKA2, C8orf58, CFAP92, RYR2, CBR4, COL2A1, KIF5C, SRRM3, ATAD2, ZFHX2, LRRC4, CRACDL, GDF15, FBLN2, MIMS1, SHOX2, CENPU, HAUS1, SLC9A9, MAMDC2, SLC19A3, LSM11, RHOBTB3, CENPV, CAPNS2, LNP1, RAG1, CALML3, SERPINC1, TBC1D9, PAK3, AK7, RAD51AP1, NLRP3, FOXE1, UHRF1, MACC1, TMEM74B, DNMT3B, POLQ, PIM1, TIMCC, SOX4, NOG, MRTFA, MAFF, RELB, CPA5, ADAMTS15, DNAI3, ZNF682, SLC25A32, ARHGEF39, ARHGEF19, CHP2, TANC2, OGT, COXFA4L3, LPAR6, ANKRD22, TJP1, FRRS1, KDM3A, CCDC134, IRS2, EYS, KRT76, PPRC1, THBD, PUM3, ERG28, GNAO1, KANTR, SLC16A14, RAPH1, TBL1X, TWIST1, CDCP1, CHST2, TP53AIP1, EHD4, BCHE, KDM7A, FHL2, PHTF1, FIBIN, PIWIL2, RAB11FIP1, SULT2B1
Column: 41467_2024_49637_MOESM5_ESM.xlsx-Hour3_vs_Uninfected_de_genes_an-Unnamed_3

Genes (286): AREG, SELPLG, GABARAP, E2F3, IL31, HELLS, NEDD9, AZGP1, LPAR1, SP1, THEM6, CXADR, CSF1, CD36, E2F6, RICTOR, MYO1B, COL18A1, RBL2, FOSL1, FGF2, CD3E, ANXA2, SRF, DPP4, TFEB, TRIM28, CD28, E2F4, ILF3, CDH1, TRAF6, EZH2, LIN9, OSM, PRKCD, IL1RN, TLR4, TFAP2A, ALKBH1, NPC2, OSCAR, IL37, HIF1A, IFNG, IL1A, IFT88, KITLG, TCIM, RAG2, SAFB, PRL, CSF2, NR5A2, EGR1, MFAP4, EFNA5, ARID1A, HNRNPAB, KLF11, PDPK1, FOXM1, LONP1, TAB1, BMP4, PTGS2, SIX2, CEBPB, DAP3, NUPR1, STING1, SLC29A1, CHD1, NAMPT, SENP2, EPAS1, TREM1, STAT3, RIGI, RNF187, GPER1, CDH3, BSG, PCBP2, TLR3, LGALS8, S100A7, EFNA1, FOXL2, NGEF, COPS5, IKBKB, LIPG, MAVS, ECSIT, EIF3E, ZNF768, MTOR, ESR1, EFNA3, DLGAP1, KDM1A, NOX4, MEMO1, F7, CD24, MYBL2, TGFA, TCOF1, METTL3, IFNL4, NELFE, NELFCD, PREX1, FOS, TIA1, LGALS3, S100A8, KDM5B, PRKDC, CIC, HCAR2, MAPK14, CNOT6L, EGR2, NELFA, PKNOX2, RSF1, ITGB3, FUS, MED16, THBS2, ATF6, RARA, CBX5, HLX, CBX7, PCLAF, JUN, RRAS2, SCUBE3, NQO1, LATS2, CKAP2L, S100A6, SLC25A5, SLPI, LARP1, MYH10, PLAUR, DDX3X, BCL6, PHGDH, HCAR1, RELA, YBX1, USF1, MALSU1, PKM, FAT1, CD44, SUPT20H, CENPN, MACROH2A1, SORL1, TGFBR1, IL1B, HSPB1, IL5, CDKN1A, ALKBH7, SMAD3, FCGR2A, RAF1, HAND2, NFKBIZ, MET, HIVEP1, GABARAPL2, PRKCE, SLC2A3, TNFSF14, MRPL14, E2F1, NUCLEOLIN, H2AZ1, CCN1, VEGFA, MAP2K1, IL15, PF4, BTG2, P2RX7, PALMD, IL36R, POSTN, PDCD4, CD14, NEUROG1, CCNK, MIF, SOX9, ANLN, RNF138, SRA1, GABARAPL1, TGM2, EP300, CCL5, MITF, JUNB, RABL6, IL18, TGFB1, TNFRSF9, MAP2K5, TASL, MYO6, EGF, IGF1, RAE1, KDM8, SYVN1, TNF, CTSG, SRC, STK24, NPM1, UXT, TPM3, PPP2R5C, NSUN3, PTPN3, ARID2, CD276, TRPS1, IKBKG, KAT5, ADORA3, IL32, GFM2, NLRP3, GPX8, SETX, KDM3B, AR, NPPB, EGFR, SMAD4, IL1RAP, TAFAZZIN, CDK6, GNE, MYOCD, MAP3K14, MAOA, PGR, NFKB1, CD40LG, CEBPA, HIF1AN, THPO, EDN1, TAL1, TNFSF11, PTPRR, SPDEF, FGFR1, PPRC1, TLE3, TBK1, THY1, AGTRAP, QKI, IKBKE, GLI1, IL17A, CAMP, C9orf72, SALL4, CD209, SERPINC1, GSK3B, EFNA2, EHF, SLC15A4
Column: 41467_2024_49637_MOESM8_ESM.xlsx-Sheet0-Supplementary_Table_5_Upstream_Regulator_analysis_of_host_pathways_in_response_to_R_delemar_strain_99-880_infection

Paper: PMC11190229 (part 2 of 3)
